Paper: PMC13814619
Source: Rummagene, which extracts columns of genes from supplementary tables. Genes are given as human symbols even where the study used another organism, and not in the table's order.

Column: v1.xml-Table_1-Protein_abbreviation; mmc1.xlsx-SupTab11-Supplementary_Table_11_Association_between_menopause_status_plasma_concentrations_of_sex_HIV-DAPs
Genes (24): MPI, EZR, VWF, NMT1, PRELP, TNFRSF9, PDGFA, IL10, FCRL6, PDGFB, CXCL9, AK2, CSNK1D, KLRK1, ANGPT1, ENAH, TNFSF10, CASP7, GNLY, TIPE2, ARG1, KLRD1, TMSB10, SELPLG

Column: v1.xml-Table_1-Synonym
Genes (5): KLRK1, TNFSF10, TIPE2, SELPLG, KLRD1

Column: mmc1.xlsx-SupTab3-Supplementary_Table_3_Summary_statistics_for_comparison_of_plasma_proteome_between_males_and_females_All_logFC_are_given_with_respect_to_females
Genes (2351): PDE5A, TACC3, STAT5B, CLEC14A, VTI1A, MATN2, MYDGF, SLAMF7, RANBP1, LY6D, SLAMF1, FCRL3, RNF149, TGFBR2, TIMM10, CRYZL1, NPR1, VSIR, AFP, F11R, NUDT5, GSTA3, PCARE, CLEC1A, TIE1, TNXB, HGS, LTB, TBCC, GFOD2, CLSTN1, ROBO2, LAIR1, GCHFR, VPS4B, LIPF, TYRP1, LARP1, CTSE, CMC1, FOLR1, FGF23, RAB27B, RSPO3, RALY, KIT, KHK, EPS8L2, CHCHD6, CRH, CGREF1, TMED4, DPT, LECT2, CPPED1, SERPINH1, GCNT1, IL6ST, PAK4, ERN1, CXCL13, CA11, ESAM, ARSB, LMNB2, MYBPC2, HNRNPK, TREML2, CCL17, TMPRSS15, CHLSN, REG1B, TSPYL1, FXN, AP3B1, VSIG4, NT5E, COPB2, ICOSLG, PRDX6, STX3, MMP13, KLF4, PLTP, CNPY4, PAXX, NEDD9, ARG1, ITM2A, ABO, GHR, ZPR1, TPD52L2, ADGRG1, FRMD4B, SEZ6, SNED1, B3GNT7, DNLZ, ENO3, SUSD1, IL15RA, AIF1L, ITGBL1, TTN, CCER2, TNFRSF8, S100A13, TCN2, LCN2, PPP3R1, BLOC1S3, TOM1L2, NECTIN2, CRNN, S100A16, LPA, EFNB2, AIF1, NECAP2, MITD1, SCGB3A2, VNN1, PCDH1, PROK1, LRRC59, MTHFSD, CST7, TFPI2, ZBTB16, AMY2A, A1BG, CLSTN3, BCL2, ALPP, CR2, ATP5IF1, AGR2, IL20, LRG1, EGFLAM, MEGF11, WFDC12, AGRN, NSFL1C, TPSAB1, TNFRSF21, LBR, SCRIB, IL2RG, VWA1, CANT1, CAMSAP1, NAGK, LETM1, ANGPTL4, SWAP70, CA3, AAMDC, CNDP1, CELSR2, SIGLEC6, ST3GAL1, CRELD1, HGF, MELTF, TPSD1, CAPG, BCAM, CLEC12A, COL5A1, ATOX1, PPP1R2, VSIG2, ITGB7, IGFBP6, KRT5, SPINK5, BTN1A1, LIF, CXCL1, ZFYVE19, COL24A1, TAB2, CBS, SPESP1, IL17A, IL5RA, NFKBIE, CHL1, PLXDC1, NPTN, NME3, IMPG1, ITGA2, KLRB1, CRLF1, VIM, IL18RAP, GM2A, USP25, PPME1, TOP2B, CD1C, PRSS27, CD300E, SERPINA7, STIP1, RUVBL1, FYB1, GPNMB, VSTM2L, EFHD1, CTRB1, AGXT, SETMAR, PI16, RGMB, NAGPA, OXT, CCL7, CCL27, HBEGF, MCEMP1, BAG3, SEMA6C, HPCAL1, NDUFA5, TBC1D23, CPB1, CPXM1, NXPH1, ANKMY2, DPP6, COQ7, RARRES1, PTPRF, METAP2, CIRBP, MFAP4, TSHB, NRP1, CBLIF, ARHGEF1, KLRD1, CLEC3B, CDC37, HMMR, ANXA1, ASS1, TPBGL, FABP1, PHYKPL, CLEC4C, NFIC, FKBP14, PRKAB1, XG, PTPRN2, NPPC, ENG, DLG4, GP6, CD72, STK4, WFIKKN1, MET, NHERF2, GC, SGSH, PCOLCE, SNAPIN, CD300LG, LPO, ARL13B, VSTM1, MST1, RGCC, TNFRSF11B, CES3, DNAJB6, PPT1, PRCP, VEGFC, NCR1, VEGFA, DCTPP1, PDZK1, GFAP, RBP5, GIP, MIF, CNPY2, FADD, CSF2RB, CALB1, QDPR, SYAP1, IL7R, COMMD1, CNTN4, DIPK2B, ADH4, PLIN1, CDH15, RTBDN, CPA1, RTN4IP1, TMEM106A, PIK3IP1, TTR, PDLIM7, DENR, RAB10, EDF1, RET, THRAP3, HHEX, DCTD, PCBD1, SDK2, VNN2, ICA1, DIABLO, LBP, SPON1, PIBF1, DAG1, PVR, FSTL1, CELA2A, REN, GNLY, CILP, METAP1D, GPC5, ALDH1A1, GIMAP8, POMC, COMT, PNLIP, TRIAP1, MGLL, YES1, SLAMF8, CYB5R2, APOA2, ADAMTSL5, DTNB, PRTG, PIKFYVE, PRDX1, TPMT, SPINK6, SEC31A, AMN, NT5C3A, PTH, NELL2, EBAG9, IMPACT, ATRAID, UMOD, RGMA, RCC1, CD300LF, GUCY2C, ESYT2, AXIN1, GIMAP7, CLPS, MAPKAPK2, OPHN1, IGSF3, SOD3, MTDH, KLK3, MRI1, SUSD4, ISLR2, PLA2G7, SH3BGRL2, ADAMTS13, PSMG4, TG, CAPS, DNAJC9, RNASET2, IFNG, LRRC25, AMBN, SRPX, APOBR, KLKB1, CSRP3, PYY, CXCL14, RNASE3, SMPDL3B, NOS1, NGRN, ACADSB, CSF1R, CD86, ANXA3, ITGB1BP1, THOP1, CD93, CSTB, LRPAP1, ROBO4, F10, PAGR1, PGLYRP2, CRYGD, CABP2, DLK1, SRP14, TGM2, IL10RA, FGFBP3, ACRBP, PDGFRA, MBL2, EDIL3, SHPK, PIGR, BPIFB2, MDGA1, ICAM5, CD274, APPL2, FKBP1B, GAS6, MPHOSPH8, LTBP2, LGALS8, MUC13, GLO1, KIR3DL1, SERPINB6, CCL5, ILKAP, CX3CL1, DRAXIN, IGF1R, KLK8, MSRA, CPA4, MATN3, WIF1, YARS1, NMI, TGOLN2, IGLON5, HYAL1, SERPINB9, VCAN, CD34, HDDC2, ADAM8, TFPI, FCN1, RIGI, OCLN, MEGF9, NFKB1, DTD1, KIR2DS4, PPP2R5A, KLK15, PNMA2, NHERF1, STAB2, SMAD5, CA13, CD22, CD244, TYMP, ATP6AP2, VTA1, PMCH, ADGRE2, CHAD, SEMA4D, COMMD9, SNAP25, GHRHR, ADGRB3, AKT1S1, SEPTIN3, C2, MILR1, IGBP1, PLA2G4A, AMOTL2, CCL19, MIA, XPNPEP2, CSDE1, CSF3, MYO9B, NUDC, RAB11FIP3, BCL2L15, SDC4, GPD1, PCSK9, GTPBP2, GZMB, NOS3, GSTT2B, ITGA11, EHBP1, NUDT16, OTUD7B, VAT1, GGH, B2M, RNASE1, MYL3, CASP1, MEGF10, F13B, GRN, VSNL1, AHCY, CTRL, SPINK2, UPB1, IL32, UXS1, BAX, CNGB3, LMNB1, SAXO6, SCARF2, PCYT2, GLRX5, FLT4, WASF1, EPB41L5, DDX53, CDHR5, BLNK, INSL3, SCAMP3, RAB37, PRSS22, ITGAV, CXCL8, ABHD14B, VAMP8, REG4, VSIG10, IL33R, ENAH, PKD1, ADCYAP1R1, CD83, CLEC4D, L3HYPDH, CDKN1A, TF, ERBB3, CASP8, TIMP4, PTTG1, BCAT1, SERPINE1, HPSE, SMAD2, MUC16, ANK2, PCDH9, CCL26, IFNGR1, PTH1R, CRKL, CRTAC1, GIT1, NDUFS6, RGS10, IGDCC4, UBE2L6, INPP5J, ATRN, MTSS2, LRRC37A2, CCDC80, TJAP1, CDH1, NTF3, PHLDB1, NRCAM, CST3, PLCB2, ITIH4, EPHA1, GFRA3, LGMN, CAMKK1, RILP, PACS2, GGACT, PALM2AKAP2, LGALS3, EHD3, DTX2, LGALS9, RP2, TNFRSF12A, MAVS, LY9, ATG16L1, BPIFA2, ALCAM, CEACAM1, GAST, DPEP2, ACP6, GFER, IL17RA, ENTPD6, PRDX5, CSF3R, CCL2, CRISP3, MKI67, ADAMTSL4, TRAF3, CGN, MN1, GOLGA3, POF1B, IGFBPL1, ELAVL4, TIPE2, CDH6, MDK, CRACR2A, SERPINE2, OBP2B, SULT2A1, RTN4R, SERPINI2, CA6, LYVE1, CD8A, IL17C, APOD, CCDC50, IL13RA1, VCAM1, MYL11, F2R, MYH9, CRISP2, ZP3, SPAG1, MMP10, BRAP, CD38, SFTPD, PODXL2, NRP2, TFF1, NPY, SCT, SMNDC1, TNFRSF6B, C1QA, ENTR1, FLI1, CDHR2, ADM, CNTN3, HMOX1, APOA1, RRAS, TBL1X, C1QTNF5, SF3B4, HLA-E, OSCAR, B4GALT1, UFD1, PKD2, RNF41, FNTA, GPR158, IL15, LRTM2, HRC, LRFN2, PPCDC, ACTN2, GRPEL1, KLB, EPO, BGN, IL18R1, BCL2L11, IL1RN, CRELD2, IL1B, TNFRSF1B, MPI, GUSB, CCL23, PRKD2, TGFBR3, PODXL, SCARA5, CKAP4, APBB1IP, C2orf69, HS6ST2, F11, TCL1A, MASP1, ST6GAL1, SUOX, BCAN, L1CAM, LILRA3, EIF4G1, CD40, IL2RB, TARM1, SFRP4, CPXM2, IL6, MAMDC4, PSIP1, EGLN1, APOH, FOLR3, OSM, CCL4, PPL, LSM1, CD82, UBXN1, LY75, MZB1, CEBPB, GFRA1, EIF2AK2, RILPL2, DOK2, PNLIPRP2, STAT2, TBC1D17, TEX101, DGKA, MLN, CD207, HEPH, DSC2, PSTPIP2, CCL8, SIAE, GNAS, BRD2, DCXR, FASLG, C1QTNF1, AXL, MEP1A, PROC, AGRP, CASP3, WASHC3, SORD, INPP5D, GIPC2, TNFRSF9, TOR1AIP1, ARSA, NBL1, AKR1C4, PYDC1, MTPN, TFF3, HSPA2, CD55, TXNRD1, GATD3, RNF43, LCAT, ODAM, ARHGEF5, HRAS, WWP2, CDA, CCL3, BACC1, FDX1, YTHDF3, GOT1, GFRAL, STC1, C7, ECM1, NEO1, CTSF, DKK1, LRIG3, SIGLEC7, PSMD5, MAN1A2, TSPAN15, CPE, C3, PTX3, GBP1, EDAR, LRRFIP1, CD36, PALM, SAT2, ANXA5, ERBB2, NGFR, BID, EVI5, IL17RB, BCL2L1, PRL, NAA10, CCL21, JAM2, SIGLEC8, BRK1, ENO2, PAG1, SAMD9L, MTSS1, BECN1, DDC, ITGA6, WNT9A, RBM19, GP1BA, CRYBB2, DUT, SCRN1, CORO1A, CD59, DYNC1H1, SNX9, NFYA, TGFBI, CLEC7A, ING1, LAMB1, CNST, PGLYRP1, DGCR6, CLEC4G, PLSCR3, GP2, SPOCK1, CRHR1, NPL, CRIM1, SNX5, TALDO1, APOM, ITGB1BP2, MARS1, LILRA6, NOTCH3, LPP, TNFRSF19, FIS1, SCGB3A1, TNFRSF14, PDAP1, FKBP4, RAB44, IL16, ITGA5, YWHAQ, PLIN3, ERBIN, KLK14, PGF, CD58, CTSZ, HNMT, BRD3, ITPR1, SAFB2, ACOX1, ROBO1, SPRY2, DNAJB2, DRG2, TNN, PAEP, LAT2, ATF2, MCFD2, SLC39A5, SMPD3, MPRIP, LONP1, CALB2, AMIGO2, CCL24, GPI, CD5L, F9, ANXA4, ADAM9, GBP2, DNAJB14, QSOX1, GH2, DSG2, PFKFB2, SERPINI1, SERPINA4, MAP4K5, CSF1, GZMH, GCC1, GLIPR1, PRUNE2, TRAF2, ADGRD1, COX6B1, INHBC, IFIT3, SNX15, IST1, CTSL, DNM3, LAMP3, PLAU, CFC1, CD276, STK24, TAX1BP1, EIF2S2, RBP7, SCN4B, ALPI, GP1BB, CGA, SIGLEC1, CPA2, FLT3LG, ELOA, CSNK1D, DDA1, EIF2AK3, IL36G, PPP1R14D, PTGES2, PGD, HAO1, NAA80, TFRC, PCNA, PF4, PTPRH, FXYD5, SIGLEC5, EFNA4, OGN, ASPN, PCDH7, PLA2G2A, ITGB1, MAP2K6, HPGDS, CFI, PTP4A3, IGSF8, LUZP2, PPP1R12A, FAM171A2, CA2, LSP1, CPB2, RASSF2, GDNF, NEK7, GSR, ISM2, CD28, BTC, ADAMTS4, SCG2, CMIP, MFGE8, PTPN6, SMTN, CALCOCO1, TBCA, TNFRSF10A, CLC, BST2, TIMP1, MMP12, ADAM12, PVALB, CHMP6, LAT, ICAM2, FSHB, BLVRB, CDHR1, HIP1R, CEACAM5, BPIFB1, CCL18, SUMF2, LILRB4, GLYR1, TEK, SERPINF1, KLRK1, TWF2, APEX1, TDP1, LTBR, AHSG, ADAM15, ADAM23, SLC4A1, CRADD, ENPP7, EPHA4, GNPDA2, PRTFDC1, CLEC4A, ECI2, LAMTOR5, CD84, ICAM3, MEPE, TXNDC9, S100A4, CPQ, KRT19, ANGPTL1, BIN2, FMNL1, DSG3, CD101, COLEC12, LAIR2, GPHA2, ANGPTL7, BLMH, HYOU1, OMD, PDE4D, RNF5, IL2RA, PLPBP, MVK, CES2, ABRAXAS2, DKK4, IRAK1, PKN3, GALNT10, CTSO, FLT1, FTCD, AMOT, ISM1, TDRKH, TREM2, GADD45GIP1, LYPD3, PRELP, DAPP1, CLEC10A, ACYP1, CDH5, LHB, NID1, DYNLT1, SSNA1, SBSN, CNTN5, CARHSP1, DUOX2, NCAM1, PADI4, APLP1, HAVCR2, LTBP3, DDI2, DAB2, PDIA3, KEL, AKR7L, CEACAM8, MARCO, ATXN10, IGFBP3, LYPLA2, PDCD6, PEBP1, SDHB, HTRA2, PNLIPRP1, RLN2, SERPINB1, CD33, ZHX2, HSPB6, AGR3, HLA-A, IGFBP4, IVD, BGLAP, GALNT3, GLA, PLEKHO1, WFIKKN2, CCL15, MYOM3, PROS1, IFNGR2, DTX3, CD48, NEFL, SPARCL1, NPC2, C1orf56, IL19, HNRNPUL1, DPY30, RNASE4, XCL1, PPP1R12B, INHBB, NUMB, PRND, PDGFA, RRM2, APOC1, IFNL2, MPIG6B, FSTL3, SSC4D, SMPDL3A, HBQ1, SIRT2, SCPEP1, STK11, JCHAIN, CD99L2, SOD1, SPP1, INSL5, ENPP5, CASP4, INPP1, FCN2, PTPN1, CDNF, SLURP1, CYTL1, TREML1, NACC1, DSCAM, GHRL, PRG3, PILRA, CCL14, PPM1F, PTPRK, ATP6V1G1, IL36R, HRG, DDHD2, FABP4, CACNB3, CETN3, GPC1, FLT3, EDA2R, GDF15, PSAP, LAYN, NAPRT, CD99, AHNAK, CD69, IL6R, ACE2, ATXN3, CA9, PAPPA, PRG2, CHI3L1, PLAUR, C4BPB, STXBP1, BTD, NOTCH2, GRP, APOL1, PRSS53, MANF, MAD1L1, IL7, GNPDA1, DDR1, TAFA5, NEB, PCBP2, SPINT1, LYSMD3, OSMR, NT5C, UBE2Z, FKBPL, CD177, STX8, SDC1, PLXDC2, GSN, LEPR, FOXO3, NTRK3, C2CD2L, CNP, FAM3C, RRM2B, PLA2G10, CEMIP2, NMT1, LGALS1, LAMP1, MINK1, CAMLG, MYOC, NLGN1, DNAJA4, NAAA, ARHGEF12, CXADR, PRSS8, NFU1, ST13, CRHBP, CD7, LRRN1, SERPINB8, MME, HGFAC, GKN1, CD74, DHPS, ASAH1, WDR46, PMS1, KLK1, HMBS, IGFBP1, DCBLD2, FABP3, ADGRG2, ICAM4, HMCN2, OTUD6B, SPINK4, C1QL2, FABP9, MTUS1, ADIPOQ, DPP10, TIA1, BCHE, MNDA, BST1, ADAMTS16, TCN1, MFAP5, EIF4E, DAAM1, SCGN, C1R, PDLIM5, AIFM1, BNIP2, AP1G2, CPM, APRT, ECE1, FOXO1, SMPD1, CCL11, KIF22, IFNLR1, ASGR2, C8B, C1orf116, TRIM24, SIRPB1, AGER, PAMR1, MESD, CAPN3, TBC1D5, CEND1, P4HB, PTRHD1, SNAP29, TMED8, PDGFC, CDSN, COX5B, IFNL1, SEMA3F, NECTIN4, IDO1, DKK3, EGF, IFI30, USP28, F12, ELAC1, FAS, ARHGEF10, SLC16A1, FBLN2, ARF6, M6PR, CCS, DAPK2, MPO, PROCR, CA5A, STX4, CD70, CTRC, IRAK4, GALNT5, VWC2, GGT1, EPHB6, ORM1, SOWAHA, GRHPR, F7, CD2AP, FCER1A, KLK10, GRAP2, IL10RB, CTSH, TPP1, YAP1, CPVL, LPL, SOD2, CCL13, LRP11, GH1, HEPACAM2, SFTPA2, AMBP, CNTNAP2, ENPP2, STX7, ARHGAP45, KRT18, LAMA4, LGALS3BP, DNAJB1, HDGFL2, SART1, NTF4, LRP1, QPCT, CDC26, TJP3, CSPG4, VAV3, HLA-DRA, ENO1, CKB, IL18BP, CA1, ESM1, SERPINA9, TNIP1, DNM1, TYRO3, PM20D1, PCDH12, CD80, KLK6, REG1A, OGA, HSD17B14, LRCH4, GMFG, IL3RA, DNAJA2, GSAP, CFHR2, CLEC11A, SSC5D, SCARB1, DCTN1, PPY, CTSB, CXCL17, HMGCL, CD163, CLIC5, RWDD1, ERP29, NMNAT1, SNAP23, AGT, FCRL6, LHPP, GCLM, FCGR3B, EPPK1, FOXJ3, FABP5, CD46, GLB1, MXRA8, LILRB1, OTOA, IGSF21, ATXN2L, PSME2, C1GALT1C1, TPM3, ERC2, VWF, CXCL3, FGL1, PPIF, AOC1, MECR, AKT3, NIT2, DTYMK, LCP1, STX5, TNFRSF1A, MYCBP2, CD248, DLL1, TNFSF14, CHGA, PDCD5, JPT2, KDR, PBLD, ADAMTS15, VASP, LEFTY2, HDGF, MSTN, ARFIP1, SLC39A14, SRC, ADAMTSL2, SLK, NHLRC3, PFDN6, FHIT, CD14, TNFSF12, CLMP, SELP, CFHR4, SIGLEC15, PCDH17, TP53, CTSS, TNFRSF17, TRIM25, BAIAP2, NCAM2, CD5, C1RL, TNFRSF10B, TIGIT, SLC13A1, SEMA7A, PEPD, PGLYRP4, OLR1, ADGRE1, KIAA0319, NCS1, COL4A1, USP8, REG3A, SMOC2, TIMP2, NECTIN1, PRRT3, CD6, EFEMP1, THBD, RSPO1, AFM, ART3, CASP2, CDC27, ELN, FGF7, SELE, HSBP1, AHSA1, NUDT15, APOB, UROD, MGMT, IL1RAP, GLOD4, TMEM132A, CALCA, MMP9, STOML2, PDCD1, CCN3, CHRDL1, GGT5, CLIP2, TPK1, SIRPA, FGD3, SHC1, KAZALD1, TRIM21, ITIH3, SHBG, SERPINF2, PTS, DBNL, KLHL41, MORC3, KYAT1, PDRG1, DENND2B, PRKAR2A, PTGDS, TMSB10, FCGR2B, TFF2, TPPP3, AK2, CHAC2, NOP56, HSD17B3, TIMD4, PHLDB2, FST, GCG, LILRA2, FUT8, LILRB2, SUSD5, LAG3, AKT2, C1QTNF9, VTCN1, PMM2, DDAH1, LILRA5, MSLN, NFKB2, PSMG3, RIDA, MMP3, MMP8, CAT, SH2D1A, THBS2, NEXN, PLA2G15, PTGR1, PRKRA, AMDHD2, DECR1, FAM3B, MFAP3, PTPRC, S100P, CNTN1, CHGB, DUSP3, IGFBP7, FGF19, FURIN, CCL22, NFE2, SELL, KLK12, NPTX2, EFCAB14, CFD, CFB, ADH1B, PLXNB2, C19orf12, ITPA, ASPSCR1, EPHA10, SCG3, ATP2B4, PON2, DNPH1, CXCL5, GZMA, ADAMTS8, CD300C, TXN, NOTCH1, PRKG1, SNRPB2, CDH23, FETUB, NIT1, EIF5A, TMPRSS5, PAIP2B, MMP1, NAP1L4, ACVRL1, CEACAM21, CALCOCO2, ITGB5, SCARF1, ENDOU, PGA4, REG3G, SPINT2, CES1, CWC15, FCER2, TP53I3, COL9A1, ABCA2, TOP1, CEP164, IFNAR1, PTPRR, ITGAM, ADA2, SERPINA12, BTN3A2, EIF4EBP1, HK2, CLEC4M, CCN2, CEACAM16, SPARC, KLK11, SHD, NID2, ANXA11, GMPR, AREG, GAL, FAM13A, TNFRSF13C, ACTA2, IGF2R, AARSD1, EDN1, COL2A1, PHACTR2, ZBP1, PTPRB, CEP170, KIR2DL2, IL18, CIT, FAM171B, TSPAN1, FGF21, MOG, GRIK2, EZR, PAFAH2, COPE, HAGH, ANPEP, SYTL4, CDH3, SCARB2, FGFR2, CD200, COL15A1, ITGAX, GOPC, LYPD1, PLXNB3, TRIM58, ADD1, COCH, RHOC, BLOC1S2, SHMT1, RBM17, JAM3, NDUFB7, SERPINA3, FGFBP1, CLEC1B, CNTN2, FOLR2, CLEC6A, ATP6V1F, SYNGAP1, BMP10, CD63, MAMDC2, NT5C1A, MANEAL, ITGAL, TNC, DNPEP, CXCL9, GET3, SELENOP, BDNF, IMPA1, SSB, TNFRSF4, LRIG1, COMP, CHEK2, EDDM3B, PLB1, CRTAM, FGF5, IMMT, LIFR, PSPN, CHRDL2, GRIN2B, TXLNA, TLR3, PNMA1, LAMP2, SORT1, MAN2B2, RNASE10, NTRK2, HAVCR1, TMPRSS11D, PI3, SCRG1, AZU1, FNDC1, SERPINC1, MCAM, KIRREL2, CA12, ARB2A, MINDY1, VSIG10L, AKAP12, FCAR, TCTN3, LDLR, PDZD2, ATG4A, LDLRAP1, PARK7, FRZB, COL18A1, GMPR2, CD4, XIAP, TNFSF13B, EPCAM, PPIB, CPOX, PER3, VASN, ARL2BP, FCGR2A, EPHA2, VGF, CST6, PPP1R14A, ANGPTL3, KIF1C, PSCA, IL11, HSP90B1, FEN1, CHIT1, COL28A1, CLSTN2, ATXN2, GLRX, RBPMS2, NAGA, CELA3A, HSPB1, PSAPL1, PTK7, CEP112, GTF2IRD1, DNAJC6, CCL28, TBCB, RNASE6, VAMP5, TGFA, EEF1D, NEDD4L, FN1, TNFSF8, SIGLEC9, IL4R, PSMD9, FGFR4, PILRB, DFFA, CCL25, CFH, MYL4, CCL16, ANGPTL2, NUP50, ACRV1, DMP1, ICAM1, HBZ, MOCS2, RABEP1, LILRB5, OGFR, PLA2G1B, C9orf40, DMD, LMOD1, DCTN6, FUOM, RABGAP1L, ACP1, DPEP1, DUSP29, CD300A, BMPER, KAZN, NFATC1, SERPINB5, RAD23B, CSF2RA, HSD11B1, PDP1, PLXNA4, SPON2, PINLYP, PRTN3, DNMBP, SERPINA11, GAPDH, ASRGL1, GPR15LG, NCR3LG1, CSF2, CST1, PCSK7, LGALS4, CTSV, FCRLB, GSTA1, LAP3, STX16, SLC27A4, PLG, CDKN2D, CHCHD10, PDIA4, BATF, RBFOX3, KIFBP, SHISA5, SLAMF6, THY1, CXCL16, MAX, SORCS2, UBAC1, CLU, CACYBP, NDRG1, ADA, LZTFL1, EREG, CLEC5A, PEAR1, PSG1, ENTPD5, ASGR1, SH3GLB2, POLR2F, CTSD, VEGFB, FAM20A, PTN, SAA4, SDCCAG8, NELL1, LCN15, CD302, SIRT5, CFP, CDH17, GIGYF2, CD226, KIF20B, ITIH1, LXN, ACE, NOS2, ECHS1, MSMB, SLIT2, PAM, NFATC3, SEZ6L2, HS3ST3B1, C6orf58, ACP5, CPAP, EPHX2, TXNDC15, FBP1, STX6, COL6A3, GSTM4, ANXA10, NUCB2, NPDC1, TIMP3, ITGB6, PDGFRB, OLFM4, S100A14, RIPK4, S100A12, FAP, IGSF9, BCR, ENPEP, MED18, F3, ATP1B1, FGR, NUB1, LY96, PMVK, TNFAIP2, SNCG, SPRR3, HEG1, ADAM22, SPART, FKBP5, S100A11, AK1, KLK13, TPR, DLL4, FCRL5, TNF, VPS37A, PRKAR1A, KITLG, PRR4, TNFSF11, ITGB2, SEZ6L, TREH, PSME1, GP5, NINJ1, MEP1B, CRYBB1, KIAA2013, EXOSC10, DLGAP5, ACAN, AHNAK2, BMP6, IL20RA, SERPINA6, CD209, ANGPT1, RLN1, NFX1, VIT, CXCL6, IPCEF1, ACY3, RBP2, IL34, CCN1, AMY2B, TNFRSF11A, CORO6, CIAPIN1, USP47, IKBKG, NADK, C1S, SCLY, DDT, IL22RA1, PQBP1, HSDL2, KCTD5, GUCA2A, PTPRZ1, BSG, SLITRK6, CXCL11, SUMF1, TIGAR, TOMM20, PPBP, TARBP2, TNFRSF10C, RARRES2, APOA4, CDH2, NCK2, NOMO1, CLPP, LYZL2, PARP1, FCRL2, SLC51B, SPINK1, TNR, AKR1B1, GIPC3, PDCD1LG2, CHMP1A, HSPG2, B4GAT1, SFRP1, KIR3DL2, TP53BP1, GPR37, BTN2A1, OPLAH, EGFL7, FUS, HCLS1, FABP2, CTBS, OPTC, SERPING1, COL3A1, RAB33A, MB, ACHE, GPRC5C, EIF5, CDC42BPB, ADAMTS1, APOE, ERVV-1, CEACAM6, RELT, VEGFD, CALCB, IL17D, NPTX1, PRAP1, HSPA1A, DCN, BHMT2, SUSD2, PRC1, EPHB4, SH2B3, MANSC1, NAMPT, NCF2, SLITRK1, ENPP6, ZBTB17, SOST, BOC, TNFSF9, C5, VPS53, TMEM25, F2, IL12RB1, CLGN, TGFB1, FOLH1, PCDHB15, TLR1, MYBPC1, IL22, VMO1, ABL1, SIT1, SMOC1, LACRT, NPM1, KLK4, VWC2L, RPL14, CR1, PXN, CCAR2, SEPTIN8, MAEA, APCS, STAMBP, NXPH3, CA4, CASP7, MICALL2, S100G, SEMA4C, NRGN, AOC3, PPP1CC, SERPIND1, CD109, HEXIM1, AMPD3, TNFSF10, KYNU, RETN, PKLR, MERTK, SNCA, MDH1, SERPINA5, ACAA1, CDON, HJV, SIL1, SLITRK2, ECHDC3, DOK1, WARS1, RBKS, TXNDC5, NBN, UNC5D, DBH, GPA33, LACTB2, ANXA2, THTPA, THBS4, ELOB, ERP44, TNFRSF13B, TSNAX, CDCP1, SUGT1, EXTL1, FOSB, S100A3, PRSS2, IL1R2, RECK, WFDC2, RNASEH2A, LATS1, SEPTIN9, RAB39B, SKAP1, PIK3AP1, SEL1L, IL12B, CEACAM19, WFDC1, INSL4, BAG6, C9, CXCL12, MRC1, NCAN, EIF4B, OXCT1, CLUL1, BAG4, ERBB4, GASK1A, GALNT2, ANGPT2, THPO, TSPAN8, PENK, HS1BP3, CD40LG, MAG, FGA, DPP7, ITIH5, CTHRC1, CC2D1A, HS6ST1, DBN1, BMP4, CD160, AHSP, GDF2, NPPB, ROR1, EFNA1, CFHR5, BANK1, RAB6A, CBLN4, KIR2DL3, ASAH2, ARHGAP1, ANG, ACY1, SH3BP1, LEP, HMOX2, PECAM1, CXCL10, GUK1, CREG1, DPP4, POSTN, USO1, GYS1, SEMA3G, FUT1, TNFAIP8, STC2, SKAP2, IGFBP2, GPIHBP1, IQGAP2, OMG, FGF16, MUC2, PTPRS, ACOT13, IDUA, PTPRM, JUN, NFASC, PON3, DKKL1, SNU13, FLRT2, CD200R1, TACSTD2, CST5, IL10, DBI, MAPK9, PBXIP1, SPINT3, DNER, COL1A1, SCGB1A1, FABP6, PDGFB, SELPLG, SULT1A1, SLA2, MAP2K1, ENTPD2, ADGRF5, DSG4, INPPL1, CD79B, KLRF1, CTSC, PRDX2, BNIP3L, ERMAP, PLAT, IL1R1, MMP7, FAM3D, ANKRD54, LYN, SIGLEC10, DCTN2, WASF3, LTA, CA14, APOF, NPHS1, TSLP, FGFBP2, ULBP2, PTEN, MSR1, HIP1, SYT1, CRIP2, CRYM, CD164, CD27, TINAGL1, FUCA1, PPP1R9B, SLMAP, EGFR, FCAMR, IGHMBP2, IDS, NPTXR, SPTLC1, FCRL1, IL31RA, PON1, GALNT7, IL13, KLK7, BRDT, ESPL1, CCL20, DXO, GGCT, TNFSF13, TCOF1, CETN2, GFRA2, PXDNL, PHOSPHO1, PADI2, YOD1

Column: mmc1.xlsx-SupTab4-Unnamed_1
Genes (6): KLRD1, SELPLG, MPI, FCRL6, KLRK1, GNLY
